Paper: PMC13595388
Source: Rummagene, which extracts columns of genes from supplementary tables. Genes are given as human symbols even where the study used another organism, and not in the table's order.

Column: eh5c00703_si_001.pdf-0-Antibody_name
Genes (13): ALKBH5, CYBB, FTO, HMOX1, IL6, KLF5, METTL14, METTL3, NOS3, PECAM1, STAT3, TJP1, WTAP
